Source: Rummagene, which extracts columns of genes from supplementary tables. Genes are given as human symbols even where the study used another organism, and not in the table's order.

Genes (5): ALPI HMBS HPRT1 LGR5 SDHA
Column: spectrum.00961-24-s0004.xlsx-Sheet1-Unnamed_2

Paper: PMC11448187
